Gene lists read by software from the paper's tables and supplementary files (Rummagene). Names were converted to human gene symbols, whatever the organism studied; row order is not kept.

Genes (2378): A4GALT AAMP AAR2 AARSD1 AASDH ABCB10 ABCC2 ABCE1 ABCF2 ABHD18 ABL2 ABRACL ABRAXAS1 ABT1 ABTB2 ACADM ACAT2 ACBD5 ACLY ACOT9 ACRBP ACSF2 ACTB ACTN2 ACTR3B ACTR5 ACVR2B ACYP2 ADAM23 ADAR ADCY1 ADD2 ADD3 ADH5 ADI1 ADM ADPGK AEN AFAP1L1 AFF4 AGGF1 AGO2 AGO4 AGR2 AHCTF1 AHCYL2 AHNAK2 AHSA1 AIF1L AK1 AK2 AK4 AKAP13 AKR1B1 AKR7A2 AKR7A3 AKR7L ALDH18A1 ALDH1B1 ALDH1L2 ALDH3A2 ALDH4A1 ALDH6A1 ALG1 ALG14 ALG5 ALG9 ALKBH1 ALKBH6 ALOX12B ALOXE3 ALPK2 ALYREF AMIGO2 AMMECR1L AMPD3 AMPH AMZ2 ANAPC5 ANGPT2 ANKDD1A ANKIB1 ANKRD12 ANKRD13A ANKRD16 ANKRD33B ANKRD36 ANKRD36B ANKRD36C ANP32A ANXA2 ANXA4 ANXA9 AOPEP AP2A2 AP3S2 AP4S1 APBB2 APCDD1 APLP1 APOBEC3F APOL1 APOL2 APOL6 APOO APPBP2 AQP3 AQR ARF3 ARG2 ARHGAP26 ARHGAP32 ARHGAP9 ARHGEF12 ARHGEF16 ARHGEF2 ARHGEF25 ARHGEF39 ARID4A ARID4B ARID5B ARIH1 ARIH2 ARK2C ARL15 ARL4D ARL6 ARL9 ARLN ARMC2 ARMC7 ARMC9 ARMH3 ARNT ARPC4 ARPC5L ARPIN ARRDC3 ASAP1 ASB1 ASB13 ASB8 ASIC1 ASL ATF2 ATF3 ATF5 ATF6 ATM ATOH8 ATOX1 ATP10D ATP13A1 ATP2B4 ATP5MC1 ATP5MC3 ATP5ME ATP6V0A1 ATP6V1F ATP8B3 ATXN2 ATXN7L1 AURKB AVEN B3GALNT2 B3GNT2 B3GNT5 B4GALNT1 BABAM2 BACE2 BAG3 BAHD1 BAIAP2 BAMBI BANF1 BATF2 BAZ1A BAZ2B BBOF1 BBS1 BBS4 BCAR1 BCAR3 BCAS3 BCCIP BCL2 BCL2A1 BCL2L2 BCLAF1 BCS1L BECN1 BEND3 BEND6 BFSP1 BICD1 BICD2 BICRAL BIRC5 BLMH BLOC1S4 BLTP1 BLVRA BLZF1 BMAL2 BMP2 BNC2 BNIPL BORCS5 BORCS7 BORCS8 BPGM BPNT1 BPTF BRK1 BRMS1 BRPF1 BRWD1 BSG BST1 BTAF1 BTBD9 BTC BTN2A2 BTN3A1 BTN3A3 BUB3 BUD13 BYSL C11orf16 C14orf93 C15orf40 C16orf86 C1GALT1C1 C1QTNF6 C1R C1RL C1S C1orf122 C1orf21 C1orf226 C1orf35 C2CD2 C2CD3 C2orf15 C2orf68 C3orf52 C4orf33 C5orf15 C6orf89 C8orf33 C8orf58 C8orf76 CA12 CAB39L CABLES1 CABP1 CACNA1G CACNB2 CACYBP CALCOCO1 CAMK2B CAMK2G CAMK2N1 CAPN5 CAPRIN1 CAPZB CARF CARMIL3 CASKIN2 CASTOR1 CAVIN1 CBR1 CBR3 CBX1 CBX5 CBX8 CBY1 CC2D2A CCDC137 CCDC157 CCDC158 CCDC184 CCDC186 CCDC200 CCDC28A CCDC62 CCDC7 CCDC85B CCDC9B CCN1 CCNB1 CCND3 CCNDBP1 CCNG2 CCNYL1 CCT2 CCT3 CCT5 CCT6A CCT6B CD59 CD63 CD83 CDA CDC20 CDC25A CDC25B CDC40 CDC42BPA CDCA3 CDH1 CDH24 CDH26 CDH3 CDH6 CDK19 CDK2AP2 CDK5R1 CDK9 CDKL2 CDKN1A CDS2 CDV3 CDYL2 CEBPD CEBPZ CENPA CENPM CENPN CENPP CENPS CENPV CENPW CENPX CEP112 CEP126 CEP19 CEP350 CEP57L1 CEP68 CEP85L CERS5 CFAP20 CFAP44 CFAP70 CFL1 CHCHD2 CHCHD4 CHD1 CHD1L CHD2 CHD4 CHD6 CHGB CHPF CHRD CHRNA3 CHRNB1 CHST11 CHTOP CHURC1 CIART CILK1 CIRBP CKAP2L CKS2 CLASRP CLCF1 CLCN3 CLDN11 CLDN12 CLDN6 CLIP1 CLIP3 CLIP4 CLMN CLSTN2 CLTC CLUL1 CMC2 CMTM7 CMTM8 CNNM1 CNNM2 CNNM4 CNOT2 CNOT4 CNPPD1 CNR1 CNST CNTD1 CNTNAP1 COA1 COA3 COA4 COA6 COG3 COG5 COG8 COL14A1 COL5A2 COL6A1 COL7A1 COL9A2 COL9A3 COMMD1 COMMD10 COMMD5 COMMD7 COPA COPS6 COQ10A COQ5 COQ7 CORO1C CORO2A COX17 COX20 COX5B COX6A1 COX8A COXFA4L2 CPLANE2 CPNE5 CPVL CRACD CREB1 CREB3L1 CREB5 CREBBP CREBL2 CRIPT CRISPLD2 CRKL CRY1 CRYZL1 CS CSE1L CSF1 CSMD2 CSRP2 CSTB CTBP1 CTBP2 CTBS CTC1 CTCF CTNNAL1 CTR9 CTSK CTTN CTTNBP2NL CUL1 CUL4A CUTC CX3CL1 CYB561D2 CYB5B CYB5R1 CYB5R5 CYCS CYP20A1 CYP27B1 CYP46A1 CYREN CYTH3 DAP3 DAPK2 DARS1 DBF4B DBNDD2 DBNL DCAF13 DCAF17 DCAF4 DCLRE1A DCLRE1B DCP2 DCTPP1 DDHD2 DDIT3 DDR2 DDX17 DDX18 DDX42 DDX5 DEDD DEF8 DELE1 DENND2A DENND4A DENND4C DENND5A DEXI DGKE DGUOK DHCR24 DHDDS DHRS2 DHRS4 DHX34 DHX40 DHX9 DIDO1 DIO2 DIP2B DIRAS1 DISP2 DKK3 DLGAP1 DLL4 DLX3 DLX4 DMAC2L DMC1 DMGDH DNA2 DNAAF9 DNAJA1 DNAJB11 DNAJB13 DNAJB4 DNAJC13 DNAJC14 DNAJC18 DNAJC27 DNAJC30 DNAL1 DNM1 DNPEP DOCK3 DOK3 DOK6 DOLK DONSON DOP1A DPF1 DPH2 DPH5 DPH6 DPY19L2 DPYSL2 DRAXIN DRC9 DSN1 DSTN DTNA DTNB DUSP1 DUSP10 DUSP12 DUSP16 DUSP2 DUSP3 DUSP5 DUSP6 DUT DYM DYNC1LI1 DYNC1LI2 DYNLL1 DYNLL2 DYNLT2B DYRK1A EAF1 EARS2 EBNA1BP2 ECM1 EDA EDN1 EEF1AKMT1 EFCAB13 EFHD2 EFTUD2 EGLN3 EGR1 EGR2 EGR3 EIF2A EIF2AK2 EIF2AK3 EIF2B1 EIF2B3 EIF2B5 EIF2S3 EIF3I EIF4A3 EIF4B EIF4ENIF1 EIF4G1 EIF4G3 EIF5 EIF5A EIF5AL1 ELL ELMOD1 ELOA ELP5 EMC1 EMC3 EMC7 EMC8 EMG1 EMP2 ENPP1 ENPP2 ENSA ENTPD4 ENTPD5 ENY2 EOGT EP400 EPB41L1 EPC1 EPHA10 EPHA2 EPHB1 EPHX1 EPHX3 EPM2AIP1 ERCC2 ERMP1 ERN1 ERO1B ESRP1 ESYT1 ETAA1 EVPL EWSR1 EXOC6B EXOSC1 EXOSC3 EXOSC7 EXT1 EZR FAF2 FAM111B FAM114A2 FAM149B1 FAM151B FAM161B FAM174B FAM185A FAM222A FAM222B FAM227A FAM227B FAM32A FAM43A FAM50B FAM53A FAM53C FARP2 FASTKD5 FBLIM1 FBLN1 FBXL12 FBXL18 FBXL2 FBXL20 FBXO3 FBXO31 FBXO32 FBXO34 FBXO45 FBXW10 FDFT1 FDPS FECH FGF11 FGF12 FGF9 FGFR3 FHIP2A FHOD3 FKBP7 FKRP FLCN FLT4 FMNL3 FN3KRP FNBP1 FNBP4 FNIP1 FNTA FOS FOSB FOSL1 FOSL2 FOXJ3 FOXN3 FRAT2 FRMD3 FRMD5 FRMD8 FSAF1 FST FTSJ1 FTSJ3 FUCA1 FUS FXYD5 FZD1 G3BP1 GAB1 GABBR2 GABPB2 GAD1 GAL3ST4 GALK1 GALM GALNT12 GALNT14 GANC GAR1 GARIN1A GARNL3 GAS2L1 GAS2L3 GATA2 GATA6 GATAD2A GATC GBP2 GCNT2 GDF9 GDI2 GDPD1 GEM GFI1 GFM2 GFPT2 GGCT GGNBP2 GINM1 GINS3 GJB2 GJC1 GK5 GLB1L GLI1 GLI2 GLIPR1 GLIPR2 GMPS GNB3 GNB5 GNL3 GNPTAB GOLGA5 GOLGB1 GOLPH3L GON4L GORAB GOSR2 GOT2 GP1BA GPAA1 GPALPP1 GPATCH11 GPATCH4 GPBP1 GPHN GPHRB GPN3 GPR137B GPR155 GPR156 GPR160 GPR176 GPR19 GPR83 GPRC5A GPX1 GRAMD1C GRB2 GRIN2C GRIP2 GRK3 GRPEL1 GSK3B GSTM2 GSTO1 GSTO2 GSTP1 GTF2A2 GTF2H5 GTPBP8 GUSB H2AC11 H2AC20 H2AC8 H2AX H2AZ1 H2AZ2 H2BC11 H2BC15 H2BC18 H2BC21 H2BC26 H2BC6 H2BC8 H3-3B H4C5 H4C8 H4C9 H6PD HADH HAPLN3 HAS3 HAUS8 HBEGF HCFC1 HDAC1 HDAC4 HDGF HEBP1 HERC4 HEXIM1 HEYL HGH1 HIF3A HIGD2A HILPDA HIPK3 HIVEP3 HLCS HM13 HMBS HMCES HMGB1 HMGB2 HMGCL HMGCS1 HNRNPAB HNRNPC HNRNPDL HNRNPF HNRNPH1 HNRNPH3 HNRNPL HNRNPM HNRNPU HPS5 HPS6 HPX HS6ST1 HSD11B2 HSD17B13 HSP90AB1 HSPA12B HSPA6 HSPB9 HSPE1 HTRA1 HYDIN ICA1L ICAM1 ID1 ID3 ID4 IDH1 IDI1 IER2 IFFO2 IFI6 IFIT1 IFIT2 IFIT3 IFIT5 IFNLR1 IFT20 IFT38 IFT52 IFT54 IFT70A IGDCC4 IGF2BP3 IGFBP3 IGFBP6 IGFLR1 IKZF5 IL10RA IL10RB IL17RC IL17RD IL1R1 IL6R ILDR2 ILF3 ILRUN IMP3 IMP4 INA INAFM2 ING1 ING4 ING5 INO80 INO80C INPP1 INPP4A INPP5B INSIG2 INTS14 INTS15 IP6K2 IPO4 IPO7 IPO8 IQCC IQCN IRAK2 IREB2 IRF2 IRF2BP1 IRF2BPL IRF9 IRS2 IRX5 ISG20 ITFG2 ITGA10 ITGA11 ITGA7 ITM2B ITPKA ITPRIP ITPRIPL1 ITSN1 JADE1 JAG2 JAK2 JMJD6 JMY JPH4 JPT1 JSRP1 JUN JUNB KANK2 KANSL3 KAT14 KATNAL1 KATNBL1 KBTBD4 KBTBD6 KBTBD7 KCNB1 KCNC1 KCND1 KCNG1 KCNN3 KCTD11 KCTD20 KCTD5 KCTD6 KCTD7 KDM2A KDM5B KIAA0319 KIAA0319L KIAA0930 KIAA1328 KIAA1549L KIAA1958 KIF18A KIF1C KIF26A KIF27 KIF3A KIF5A KIF7 KIFAP3 KIT KLB KLF10 KLF11 KLF3 KLF6 KLF7 KLHDC1 KLHDC10 KLHDC2 KLHL12 KLHL15 KLHL18 KLHL21 KLHL24 KLHL26 KLHL27 KLHL41 KLHL42 KLHL5 KLHL9 KMT2C KMT2E KNSTRN KPNA2 KPNA5 KRT10 KSR2 KTI12 LAMB2 LAMC2 LAMTOR5 LANCL2 LARGE1 LARP4B LATS2 LAYN LBR LCAT LCN2 LDAH LDLR LDLRAP1 LEPR LEPROT LETMD1 LFNG LGALS8 LGALS9 LGALSL LGI3 LGSN LHFPL6 LIMD1 LINGO1 LIPA LIPG LIPH LMBRD1 LMLN LMTK2 LOC122539214 LOC400499 LOXL2 LOXL3 LPIN2 LPXN LRCH3 LRCH4 LRFN1 LRP6 LRP8 LRPAP1 LRPPRC LRRC28 LRRC3 LRRC34 LRRC4 LRRC42 LRRC47 LRRC7 LRRC8A LRRC8C LSG1 LSM10 LSM3 LSM7 LTB4R LTBP2 LUC7L3 LURAP1 LXN LYPD3 LYRM2 LYRM7 LYSMD1 LYSMD4 LYST LZIC MACROD1 MACROH2A1 MAEA MAFG MAMLD1 MAN1C1 MAP1B MAP2K5 MAP3K13 MAP3K6 MAP3K9 MAP4K4 MAP7D3 MAPKAPK3 MAPRE2 MARCHF3 MARCKSL1 MASP2 MBD4 MBOAT2 MCAM MCC MCF2L2 MCU MCUB MDGA1 MEA1 MED1 MED10 MED17 MED20 MED28 MED29 MED4 MEI1 MEIOC MEIS3 MELTF MEPCE MERTK METTL13 METTL17 METTL3 MEX3B MFAP5 MFGE8 MFSD2A MFSD6 MGA MGAT4A MGME1 MIA2 MICOS10 MIDEAS MIDN MIEN1 MIGA1 MIMS2 MINDY1 MISO1 MITF MKRN1 MKS1 MLF2 MLH1 MMP25 MMRN2 MORC3 MORN3 MORN4 MOXD1 MPDU1 MPHOSPH10 MPP1 MPP7 MPPE1 MPRIP MPZL1 MRM2 MRM3 MRNIP MRPL1 MRPL11 MRPL14 MRPL40 MRPL43 MRPL48 MRPL51 MRPL58 MRPS12 MRPS23 MRPS24 MRPS26 MRPS35 MRPS7 MRTO4 MSANTD1 MSI2 MSMO1 MSN MTBP MTCH1 MTCH2 MTERF4 MTHFD1 MTHFD1L MTHFS MTMR11 MTMR4 MTOR MTSS1 MTSS2 MUC1 MUC3A MUS81 MX2 MXI1 MYD88 MYDGF MYL12A MYLK4 MYO16 MYO1D MYOZ3 N4BP1 NAA16 NACC2 NAGS NANS NASP NBEAL1 NBPF12 NBPF19 NBPF3 NBR1 NCAPD2 NCAPG NCBP2 NCMAP NCOA2 NCOA5 NCOR1 NDC80 NDUFA1 NDUFA8 NDUFAF1 NDUFAF3 NDUFAF8 NDUFB2 NDUFB3 NDUFB8 NDUFB9 NDUFC2 NDUFS3 NDUFS5 NDUFV1 NDUFV2 NEB NECAP1 NECAP2 NEDD4 NEDD4L NEDD8 NEDD9 NEFH NEK3 NELL2 NEMP1 NEMP2 NES NEU3 NF2 NFATC2 NFIX NFKBIE NFS1 NFX1 NFYC NGDN NHLRC3 NID1 NIFK NIN NIP7 NIPAL3 NKRF NKX3-1 NLRC3 NLRX1 NMI NMNAT1 NOA1 NOLC1 NOP14 NOP16 NOP2 NOP56 NOP58 NOS2 NPC2 NPEPPS NPR3 NPTX2 NPTXR NQO1 NR1D1 NR1D2 NR2C1 NR2C2AP NR4A1 NR4A3 NRARP NRIP3 NRL NRXN3 NSA2 NSD2 NSD3 NSUN4 NSUN7 NT5C NTMT1 NTNG2 NUAK2 NUBP1 NUDC NUDT13 NUDT15 NUFIP2 NUP210L NUP50 NUP62 NUP85 NUP88 NUP98 NUSAP1 NUTF2 NXF1 NXNL2 NXPE3 NXPH3 NXT1 OAF OASL OAZ1 OBSL1 OCIAD2 ODF2 OGFOD1 OGG1 OGT OLFML2B OLFML3 OMG OPRD1 OPTN OSCP1 OSR2 OTUD3 OTUD7B OXCT1 OXSM PA2G4 PAAF1 PABIR3 PABPC4 PABPN1 PAICS PAK1 PANK2 PAPOLG PARL PARP12 PARP16 PARS2 PASK PBLD PBX1 PBX4 PC PCDHB7 PCDHGB7 PCF11 PCID2 PCSK4 PCSK5 PCYOX1 PCYOX1L PDCD2 PDCD6 PDCL3 PDE10A PDE12 PDE4D PDE8B PDSS1 PDZD11 PDZD2 PEBP1 PEDS1 PEF1 PELP1 PER2 PER3 PET117 PEX11A PEX3 PEX39 PEX5 PEX5L PFAS PFDN2 PFKFB3 PFKFB4 PFKM PFN1 PFN4 PGAM5 PGAP2 PGBD5 PGD PGF PGM2L1 PHACTR3 PHACTR4 PHB1 PHC1 PHC3 PHF13 PHF19 PHF21A PHF24 PHF3 PHF5A PHF7 PHLPP2 PHYHD1 PIANP PIAS1 PIF1 PIGA PIGG PIGZ PIH1D1 PIH1D2 PIK3AP1 PIK3C2A PIK3CA PIKFYVE PIP4K2A PIP4K2C PIP5K1A PITHD1 PITPNM3 PIWIL2 PKD1L1 PKNOX1 PKP4 PLA2G4C PLAGL1 PLAU PLAUR PLCG2 PLD1 PLD6 PLEKHA4 PLEKHA6 PLEKHA7 PLEKHG2 PLEKHO1 PLIN1 PLPP6 PMEPA1 PML PMP22 PMS1 PNCK PNISR PNKD PNMA1 PNMA2 PNO1 PNPO PNPT1 PNRC2 POFUT4 POGZ POLB POLD3 POLDIP2 POLE4 POLK POLR1C POLR1E POLR1G POLR2A POLR2D POLR2G POLR3F POLR3K POP7 PPARA PPAT PPFIA1 PPFIA4 PPFIBP2 PPIA PPIF PPM1B PPM1D PPM1G PPP1R12A PPP1R13B PPP1R15A PPP1R21 PPP1R3E PPP1R7 PPP2CA PPP2CB PPP2R5A PPP3CB PPP4R1 PPRC1 PRAG1 PRC1 PRCC PRCP PRDM10 PRDM16 PRDX1 PRDX6 PRELID3A PREP PREX1 PRICKLE1 PRKAB2 PRKAR2A PRKCE PRKD1 PRKD2 PRKN PROCR PRP4K PRPF19 PRPF4 PRR14L PRR18 PRRC2C PRRT2 PRRX1 PSEN2 PSMA7 PSMB2 PSMB4 PSMB5 PSMB6 PSMB7 PSMC4 PSMC5 PSMD12 PSMD2 PSMD3 PSMD4 PSMF1 PSRC1 PTAFR PTBP1 PTGR2 PTPDC1 PTPMT1 PTPN21 PTPRA PTPRM PTPRN PTTG1IP PTX3 PUM1 PUM2 PURB PUS10 PUS7L PWP1 PWP2 PXDC1 PYCR2 PYGM PYM1 QRICH1 QRICH2 QSER1 QSOX2 RAB1B RAB24 RAB30 RAB31 RAB32 RAB37 RAB4A RAB6B RAB6D RAB8B RABEPK RABGAP1 RABGAP1L RAD51C RAD54L2 RALGPS1 RAMACL RAP1GDS1 RAP2A RAPH1 RASA1 RASAL2 RASD1 RASSF1 RAVER2 RBBP6 RBFOX3 RBM14 RBM17 RBM44 RBM45 RBM5 RBM6 RBMS2 RBP7 RBPMS RBPMS2 RBX1 RCBTB2 RCC1 RCE1 RCL1 RCOR3 RDH11 RDH12 RDH16 REEP5 RELA RELT RER1 REX1BD RFTN1 RFTN2 RFX5 RGPD8 RGS10 RHBDD1 RHBDL1 RHEB RHOG RIC1 RILPL2 RIOK3 RIOX1 RLF RMC1 RNASEH2B RNASEH2C RNASEL RND1 RND3 RNF103 RNF114 RNF126 RNF130 RNF157 RNF166 RNF168 RNF170 RNF182 RNF214 RNF227 RNF24 RNF44 RNFT1 RNPEP ROCK1 ROM1 ROMO1 RORA RPA2 RPAIN RPL22L1 RPL26L1 RPL27 RPL41 RPL5 RPL9 RPP25L RPP40 RPRD2 RPS10 RPS16 RPS6KC1 RPUSD4 RRAGC RRM1 RRP7A RSBN1L RSPH3 RSRC2 RTL5 RTN4R RUMY1 RUVBL1 RYR3 S100A10 S1PR3 S1PR5 SAE1 SAFB SAMD4A SAMTOR SAP130 SAP30BP SAR1A SARM1 SATB2 SAXO6 SBNO1 SCAF4 SCAI SCART1 SCD SCD5 SCEL SCG2 SCN8A SCUBE1 SCUBE2 SDC2 SDHAF1 SDHAF4 SDK1 SEC14L2 SEC14L5 SEC16A SEC31B SECTM1 SEL1L SEMA3G SEMA4G SEMA6A SEMA6C SENP2 SENP3 SEPSECS SEPTIN3 SEPTIN6 SEPTIN8 SERINC5 SERPINB9 SERPING1 SERTAD1 SERTAD2 SERTAD3 SESTD1 SETD2 SETD5 SETDB1 SETX SF3A1 SF3B4 SFPQ SFSWAP SFXN3 SFXN5 SH2D3C SH2D5 SH3KBP1 SHANK2 SHB SHFL SHOX2 SHPK SHROOM1 SIGMAR1 SIK1 SIK3 SIM2 SIRT1 SIRT3 SKA3 SKI SKIDA1 SKIL SLC10A7 SLC11A2 SLC13A4 SLC17A5 SLC17A7 SLC18B1 SLC1A3 SLC20A1 SLC22A17 SLC22A3 SLC22A4 SLC23A2 SLC24A1 SLC25A11 SLC25A12 SLC25A16 SLC25A30 SLC25A33 SLC25A34 SLC25A38 SLC25A5 SLC26A2 SLC29A1 SLC2A1 SLC2A3 SLC2A4 SLC2A9 SLC30A6 SLC35B1 SLC35F6 SLC35H1 SLC37A3 SLC3A2 SLC41A1 SLC43A2 SLC44A3 SLC47A1 SLC4A3 SLC5A6 SLC61A1 SLC66A1 SLC6A12 SLC6A16 SLC6A4 SLC6A8 SLC7A6 SLC7A8 SLC8A2 SLC9A7 SLC9C2 SLF2 SLIT1 SLIT3 SMARCD2 SMCO4 SMIM14 SMIM7 SMKR1 SMPD4 SMTN SMTNL2 SMYD4 SNAI1 SNAP23 SNAP29 SNAP47 SNIP1 SNRNP200 SNRNP70 SNRPA SNRPA1 SNRPB SNRPB2 SNRPC SNRPD2 SNRPD3 SNRPG SNU13 SNX16 SNX17 SNX27 SNX29 SNX32 SNX4 SNX5 SOAT1 SOCS1 SOCS3 SORBS1 SOS1 SOX8 SOX9 SP2 SPACDR SPAG5 SPARC SPATA33 SPDYA SPDYE1 SPECC1L SPG11 SPG7 SPHK1 SPINK5 SPOCK1 SPR SPRED3 SPTBN5 SRGAP3 SRP19 SRP68 SRPK2 SRR SRSF1 SRSF2 SRSF3 SRSF4 SRSF5 SRSF6 SRSF7 SS18L2 SSH3 SSTR2 SSUH2 ST13 ST3GAL5 ST6GALNAC2 STAG2 STAM2 STAMBP STARD5 STAT2 STIMATE-MUSTN1 STK11IP STK16 STK17A STK32B STK33 STK35 STON1 STPG1 STRADA STT3A STX17 STX3 STYK1 SUCLG1 SUGP1 SUPT3H SURF2 SURF4 SURF6 SUSD6 SYDE2 SYNC SYNJ1 SYNPO SYPL1 SYT16 SYTL3 TAB2 TACC2 TACC3 TADA1 TADA2B TAF1 TAF12 TAF3 TAF8 TANC1 TARBP1 TARDBP TARS2 TAT TATDN2 TBC1D1 TBC1D22B TBC1D24 TBC1D5 TBC1D9 TBCC TBX3 TBXA2R TCAIM TCAP TCHP TCP11L1 TCP11L2 TEFM TENM3 TENT2 TENT4B TENT5A TENT5C TERF2 TESK2 TET3 TEX14 TEX2 TEX30 TFAP2C TFAP4 TFCP2L1 TFDP2 TFE3 TFPI2 TGM2 THAP1 THAP2 THEMIS2 THG1L THOC3 THRA THRB THSD7A THUMPD3 THY1 TIA1 TIAL1 TIGD3 TIGD7 TIMM10 TIMM21 TIMM29 TIMM50 TIMM8B TINF2 TIPARP TIPIN TK1 TLCD1 TLCD3A TLE1 TLK1 TLK2 TLN2 TLNRD1 TLR5 TM6SF1 TMC5 TMC6 TMC7 TMCC2 TMCC3 TMEM106A TMEM106C TMEM11 TMEM116 TMEM117 TMEM127 TMEM131 TMEM139 TMEM158 TMEM169 TMEM178B TMEM18 TMEM201 TMEM217 TMEM223 TMEM234 TMEM242 TMEM255A TMEM267 TMEM35A TMEM42 TMEM43 TMEM51 TMEM62 TMEM70 TMEM80 TMEM87A TMEM87B TMF1 TMOD2 TNFAIP3 TNFRSF11A TNFRSF12A TNFRSF13C TNFRSF1A TNFRSF25 TNFSF4 TNPO3 TNRC6B TNRC6C TOB2 TOE1 TOMM40 TOP6BL TOR1A TOR1AIP2 TOR1B TOR3A TOX4 TP53AIP1 TP53I3 TP53RK TPI1 TPM1 TPM3 TPM4 TPST2 TPX2 TRA2B TRABD2A TRAF1 TRAF5 TRANK1 TRAPPC11 TRAPPC4 TRIM11 TRIM13 TRIM16 TRIM35 TRIM36 TRIM37 TRIM47 TRIM5 TRIM56 TRIM66 TRIM7 TRIO TRIP11 TRIR TRMO TRMU TRPC1 TRPT1 TRPV3 TSC1 TSHZ1 TSLIG1 TSPAN3 TST TTBK2 TTC3 TTC39B TTF1 TTLL1 TTLL12 TTN TTPAL TUBA4A TUBB2A TUBB4A TUBB4B TUBG1 TUFT1 TUSC2 TUT4 TVP23A TXNDC17 TXNIP TYRO3 TYW1B TYW3 UBA6 UBE2D4 UBE2H UBE2I UBE2L3 UBE2L6 UBE2N UBE2Q1 UBE2R2 UBE2V1 UBE4B UBFD1 UBIAD1 UBL5 UBR2 UBR5 UCK2 UFSP1 UFSP2 UHRF1 ULBP1 ULK4 UMAD1 UNC13A UNC5CL UNG UPF1 UPF2 UPRT UQCRH UQCRHL UQCRQ URB1 USO1 USP13 USP30 USP32 USP36 USP37 USP4 USP42 USP49 USP54 USPL1 UTP14A UTP18 UTP20 UTP4 UVRAG UVSSA UXT VAMP1 VANGL1 VANGL2 VDAC3 VDR VEGFA VHL VIPAS39 VMA12 VMA22 VOPP1 VPS13B VPS13C VPS39 VPS41 VPS45 VPS8 VPS9D1 VSIG10 VSTM4 VWA5B2 WBP1L WDR1 WDR17 WDR19 WDR20 WDR25 WDR26 WDR31 WDR33 WDR35 WDR47 WDR5 WDR77 WDR88 WEE1 WIPF3 WIPI1 WNK4 WNT11 WRNIP1 WSB1 XIAP XPO5 XRCC6 XRN1 XRRA1 XXYLT1 YARS2 YBX2 YEATS2 YKT6 YPEL1 YPEL4 YRDC YTHDC2 YTHDF2 YWHAG YWHAH YWHAZ ZBED3 ZBED8 ZBTB21 ZBTB25 ZBTB26 ZBTB5 ZBTB6 ZC2HC1C ZC3H11B ZC3H15 ZC3H4 ZC3H6 ZC3HAV1 ZCCHC14 ZCCHC17 ZCCHC18 ZCWPW1 ZDHHC11 ZDHHC16 ZDHHC4 ZDHHC7 ZEB1 ZFHX2 ZFP2 ZFP36 ZFP36L2 ZFP90 ZFTA ZFYVE16 ZFYVE9 ZHX2 ZKSCAN5 ZKSCAN8 ZMIZ1 ZMYM1 ZMYM2 ZNF101 ZNF112 ZNF12 ZNF121 ZNF138 ZNF141 ZNF142 ZNF143 ZNF160 ZNF18 ZNF181 ZNF184 ZNF234 ZNF239 ZNF24 ZNF25 ZNF253 ZNF254 ZNF260 ZNF263 ZNF264 ZNF266 ZNF274 ZNF276 ZNF286A ZNF292 ZNF317 ZNF324 ZNF324B ZNF329 ZNF333 ZNF34 ZNF345 ZNF354B ZNF382 ZNF383 ZNF391 ZNF396 ZNF397 ZNF41 ZNF416 ZNF429 ZNF432 ZNF440 ZNF445 ZNF449 ZNF460 ZNF461 ZNF484 ZNF487 ZNF490 ZNF497 ZNF507 ZNF514 ZNF530 ZNF544 ZNF549 ZNF554 ZNF555 ZNF558 ZNF561 ZNF563 ZNF57 ZNF570 ZNF571 ZNF573 ZNF585A ZNF587 ZNF587B ZNF606 ZNF607 ZNF613 ZNF615 ZNF616 ZNF624 ZNF627 ZNF641 ZNF652 ZNF655 ZNF665 ZNF675 ZNF69 ZNF70 ZNF713 ZNF730 ZNF737 ZNF749 ZNF766 ZNF77 ZNF771 ZNF774 ZNF776 ZNF780B ZNF792 ZNF8 ZNF805 ZNF808 ZNF823 ZNF83 ZNF837 ZNF839 ZNF844 ZNF878 ZNF879 ZNF883 ZNF888 ZNF91 ZNFX1 ZPR1 ZSCAN22 ZSCAN30 ZSWIM5 ZSWIM6 ZSWIM9 ZUP1 ZZEF1
Column: mmc2.xls-Table_S2-Supplementary_Table_S2_eQTLs_those_were_significant_both_in_COVID-19_and_control_groups_with_opposite_effects_while_could_not_be_detected_in_mixed_group; mmc2.xls-Table_S2-Unnamed_8

Paper: PMC10904281 (part 1 of 4)
